Paper: PMC9233724
Gene lists read by software from the paper's tables and supplementary files (Rummagene). Names were converted to human gene symbols, whatever the organism studied; row order is not kept.

Column: 13238_2021_893_MOESM3_ESM.xlsx-HB_signature_genes-HB_signature_genes_gene_set
Caption: Supplementary file3 (XLSX 15 kb)
Genes (199): ABITRAM ABRAXAS1 AK8 ANKRD18A ANKRD65 ARHGEF39 ASCL2 ASPM AURKB AXIN2 B3GALNT1 BCL2L2-PABPN1 BEND5 BEX1 BIK BIRC5 BUB1 BUB1B C1orf74 C20orf202 C9orf152 CACNB4 CASKIN1 CBLN4 CCDC138 CCDC34 CCDC87 CCNA2 CCNB1 CCND2 CDC25A CDC25C CDC6 CDCA2 CDCA4 CDCA7 CDH11 CDH13 CDH16 CDK1 CDKN2A CDKN3 CEACAM8 CENPA CENPE CENPF CENPH CENPI CENPM CENPQ CFB CHRM3 CHRNA5 CIMAP3 CKAP2 CKAP2L CKMT1B CLGN CLSPN CLUL1 CNTNAP2 COL2A1 COLEC12 CPA6 CPLX2 CST1 CTNNA2 CTSV DAB1 DCDC2 DEPDC1 DKK4 DKKL1 DLG3 DLGAP5 DLK1 DNAAF4 DNAH8 DPP10 DYDC1 DYNC1I1 E2F8 EDARADD EDDM3A EDN3 EML6 ENPP3 EPCAM EPHB2 ERCC6L ERP27 ESCO2 ESM1 ETV1 EXO1 FAM111B FAM162B FAM169A FAM3B FGF12 FGF2 FKBP1B FLVCR1 FOLR1 FOXM1 FOXQ1 FRMD3 FRRS1L GABRD GDF10 GDF11 GDPD1 GINS1 GINS2 GNAL GNG4 GPC3 GPSM2 GPX8 GRIK4 GXYLT2 HFM1 HS3ST2 HSDL1 HTR1D IGDCC4 IGF2BP1 IGF2BP2 IQUB ISM2 ISX ITGA6 KCNJ5 KCNK13 KCNN3 KCNU1 KDM4D KIF11 KIF18A KIF20A KIF26B KIF3A KIF4A KLHDC8A LARGE2 LGR5 LINGO1 LMNB1 LPL LRP4 LY75 LYZ MAD2L1 MAGED4 MAGED4B MAP7D2 MCM8 MCTP1 MEIG1 MELK MEOX2 MGME1 MKI67 MT3 MUSTN1 MYEF2 MZT1 NAALAD2 NCAPH NDC80 NDN NEK2 NKD1 NOTUM NPNT NRCAM NREP NRXN3 NTSR1 NUF2 NYNRIN OLIG3 OLR1 OTUB2 OXCT1 PAQR8 PARD3B PARPBP PBK PCP4 PDGFRL PEG10 PEG3 PFN4 PHYHIPL PIEZO2 PLAG1 POU2AF3 SACK1D

Column: 13238_2021_893_MOESM3_ESM.xlsx-HB_down-regulated_genes-HB_down-regulated_genes_gene_set
Caption: Supplementary file3 (XLSX 15 kb)
Genes (198): ABCB11 ABCC3 ABLIM3 ACADL ADRA1A AGAP2 AGPAT2 AKR1B10 AKR7A3 ALB ALPL ANGPTL6 ANO1 APBA1 APOF AQP3 AQP4 ASL ASPG ATF3 ATG2A AVPR1A BCL3 BCO2 BLK BRINP2 C11orf96 C1QL1 C1QTNF1 C1R C2CD4A C2CD4B C6orf141 C8G C9 CAMK2B CARD14 CCDC71L CCL2 CCL21 CD14 CDA CDH19 CES3 CFHR3 CFP CHST9 CIMAP1B CLCF1 CLEC4D CLEC4G CLRN3 CNDP1 CNKSR1 CNTFR COL4A3 COL4A4 CP CRYAA CRYBB3 CSRNP1 CTAGE4 CTAGE6 CXCL2 CYP1A2 CYP21A2 CYP2A6 CYP2A7 CYP2B6 CYP2C8 CYP4F22 CYS1 DBH DEFB1 DLEC1 DNAH5 DPT DUSP5 ECHDC3 EGR1 EGR2 ELF3 EPHA2 F2RL1 F9 FAM110C FAM156A FAM163B FAM180A FAM9B FBP1 FCAMR FCAR FCGR2B FCN2 FFAR2 FGFR2 FITM1 FOS FOSL1 FOXP3 FPR2 FUT5 GADD45B GBP1 GBP7 GCK GDF2 GFRA1 GGT5 GJB3 GLS2 GNAO1 GOLGA7B GOT1 GP5 GPR88 GPT GREM2 GRM2 HAL HAO2 HBEGF HP HPX HRG HSD11B1 HSD17B13 IER2 IER3 IFITM10 IGFALS IL15RA IL27 IL33R IL4R INMT INS-IGF2 IQSEC3 IRF7 JUNB KCNE1 KCNK17 KCNS3 KRT7 KRT80 LBP LCNL1 LGI4 LIF LRG1 LTC4S MAFF MAFK MAP3K5 MAPK11 MARCO MEGF6 MEI4 MFSD2A MGLL MIP MMP19 MMP25 MOGAT2 MROH7 MT1G MT1H MT1M MT1X MT2A MUC6 MYBPC3 NCR3 NLRP6 NME8 NMUR1 NNMT NPTX2 NR4A3 NTF3 NTRK2 NUDT22 NXF3 OGDHL OLAH OR2A7 OTOF OXT PAMR1 PDE1C PGLYRP2 PHLDA2 PIGR PIM3 PLCH2 SACK1F SACK1G
